Paper: PMC6078133
Source: Rummagene, which extracts columns of genes from supplementary tables. Genes are given as human symbols even where the study used another organism, and not in the table's order.

Column: oncotarget-09-30649.nxml--Gene
Caption: Spectrum of deleterious mutations (Figure 2, Table **4**)  Deleterious mutations in patients with 2 primary cancers*APCATMBRCA1BRCA2MLH1MSH2MSH6GenePALB2TP53
Genes (9): TP53 APC ATM BRCA1 BRCA2 MSH2 MLH1 MSH6 PALB2
